Paper: PMC10788494
Source: Rummagene, which extracts columns of genes from supplementary tables. Genes are given as human symbols even where the study used another organism, and not in the table's order.

Column: mmc3.xlsx-cluster-Unnamed_2
Genes (330): ABHD11, ABLIM1, ABLIM3, ACE, ACLY, ACSL6, ADGRL2, ADSS2, AFM, AHCTF1, AKT1, ALDOC, AMPD3, APCS, APOB, APOBEC3C, APOE, ARHGDIB, ASPN, AVL9, B4GALT1, BCKDHB, BDH1, BIRC3, BLOC1S5, BOLA2, BRD4, BSG, BZW2, C1QB, C6orf89, CAD, CALU, CAMSAP3, CARHSP1, CARS1, CAV2, CBR3, CBX8, CD44, CD99L2, CDH5, CDK12, CDK5RAP3, CEACAM6, CEP170, CHLSN, CHMP7, CLASP1, CLCN7, CLIC5, CNN1, CNN2, COL11A1, COL18A1, COL5A3, COTL1, COX20, CPN1, CPQ, CPSF1, CRK, CRTAC1, CRYAB, CSRP1, CTNNB1, CXCL13, CYBRD1, DARS2, DDX1, DDX46, DDX50, DENND3, DERL1, DIABLO, DIDO1, DNAJA2, DNAJC10, DNAJC11, DOCK1, DOCK2, DPP4, DST, DYNC1LI1, DYNC1LI2, EIF6, EML4, ENO1, EPDR1, EPM2AIP1, ERBB2, EXOSC6, F11R, F9, FBL, FCN1, FDXR, FGF2, FH, FKBP4, FKBP9, FLAD1, FLNA, FLNC, FMNL1, FOXK1, FTH1, GALC, GAS6, GBP2, GFM1, GGA1, GLOD4, GLS, GNA11, GRK2, GSK3A, GTF3C3, GUCY1A2, H1-0, H1-5, HDHD3, HEATR1, HEBP1, HIBADH, HIRIP3, HLA-F, HOOK3, HPGD, HSP90AB1, HSPA12B, HSPA14, HSPD1, HTRA2, IARS2, IBA57, IFT27, IGBP1, IMPDH2, INTS1, IRF2, ITGA3, ITGA8, ITGB1, KIF13B, KRI1, KRT2, KSR1, LAMA3, LCK, LDAH, LMO7, LRPAP1, LRPPRC, LRRC20, LYAR, LYPLA2, MAB21L4, MAGI3, MATN2, MBNL1, MBP, MCAM, MCAT, MDC1, MDH2, MECR, METTL13, MFAP2, MGAT1, MIOS, MIX23, MMP28, MRPS11, MRPS14, MRPS23, MRPS33, MVP, MYD88, MYG1, MYL6, MYLK, NAGA, NAGK, NAPRT, NAT10, NEDD8, NES, NEXN, NHERF2, NIPSNAP1, NOL6, NOS3, NOSTRIN, NPNT, NRF1, NSDHL, NSUN5, NUCLEOLIN, NUDT9, NUTF2, OGFR, OSBPL1A, OSBPL2, P4HA1, P4HB, PABPC1, PAICS, PAK2, PALMD, PARD6B, PBXIP1, PDXDC1, PI4KB, PIEZO1, PIP4K2C, PITPNA, PKP3, PLEKHF1, PLLP, PNPO, PNPT1, POFUT1, POLR2B, PON3, PPAT, PPID, PPIL1, PPL, PPP1R12C, PRKG1, PRPF19, PRPF3, PRPF40A, PRX, PTGDS, PTGFRN, PTPRE, PTPRG, PUF60, PUS1, QSOX2, RAB23, RAB31, RAB34, RAB8A, RABGGTA, RALA, RAP2B, RBM12, RCN1, REL, RFT1, RFX5, RHOT2, RIC8A, RMC1, RNF126, RNF181, RPL10A, RPL34, RRP8, S1PR2, SASH3, SCRN1, SEC23A, SEC24B, SERPINA5, SERPINB1, SERPINH1, SF3B3, SIGLEC1, SLC25A46, SLC67A1, SLPI, SMPD1, SMU1, SNAPIN, SNTB1, SPATA20, SPCS3, SPR, SRD5A3, SRP72, SRSF2, SSRP1, STX11, STX17, STXBP6, SURF6, TANC1, TBC1D10A, TBL2, TINAGL1, TJP1, TM9SF4, TMED2, TMOD1, TNFAIP2, TOP1, TOR1AIP2, TP53I3, TRA2A, TRADD, TRAP1, TRIM33, TRIM47, TRUB1, TSLIG3A, TUBA4A, TUBB2A, TXNDC17, TXNDC5, UBA2, UBE2N, UBR4, UQCRC1, UQCRFS1, USE1, UTRN, VDAC3, VKORC1, VWF, WDR11, XAB2, YIPF4, YME1L1, ZFPL1, ZNF185, ZNRF2
